Gene lists read by software from the paper's tables and supplementary files (Rummagene). Names were converted to human gene symbols, whatever the organism studied; row order is not kept.

Genes (16): ANO1 CAT CDH1 CFTR CLDN1 GPX1 HMOX1 HMOX2 NFE2L2 OCLN PGK1 SOD1 SOD2 TJP1 TJP2 TNFAIP3
Column: 41598_2022_18098_MOESM1_ESM.docx-0-Target
Caption: **1**  Supplementary Information

Paper: PMC9395428
